Paper: PMC9792765
Source: Rummagene, which extracts columns of genes from supplementary tables. Genes are given as human symbols even where the study used another organism, and not in the table's order.

Column: Table_2.DOCX-0-Gene_Symbol
Caption: from the GSE66360 training set, including 471 significantly upregulated and 49 significantly downregulated genes (**Supplementary Table 2**)  Significantly up- and downregulated genes  Click here for additional data file
Genes (469): ABCA1 ABHD5 ACSL1 ADAM9 ADAMTS1 ADGRE1 ADGRE2 ADGRE3 ADGRG1 ADGRG3 ADGRL4 ADM AGAP1 AIF1 AKR1C3 ALDH1A1 ALDH2 AMOTL2 ANKEF1 ANKRD22 ANKRD9 ANPEP ANXA3 AOAH AOC3 APOD AQP1 AQP9 AREG ARG1 ARHGEF40 ARID5A ARL6 ARRDC4 ASAP2 ATG7 ATP8B4 BACH1 BASP1 BCL2A1 BCL6 BCL9 BEST1 BGN BMX BST1 BTBD19 BTNL9 C11orf96 C5AR1 CACNA2D3 CALD1 CAMTA1 CAVIN2 CCL20 CCL4 CCN2 CCR2 CCRL2 CD14 CD163 CD1D CD300LB CD300LF CD33 CD83 CD9 CD93 CDA CDKN1A CEACAM8 CEBPB CFP CH25H CHI3L1 CHST15 CISH CLEC12A CLEC12B CLEC1A CLEC4A CLEC4D CLEC4E CLEC5A CLEC7A CLU CMTM2 CNRIP1 COL5A3 COL8A1 COLQ COXFA4L3 CPVL CREB5 CREG1 CREM CRISPLD2 CRTAC1 CSF1R CSF3R CST3 CSTA CXCL1 CXCL16 CXCL2 CXCL3 CXCR1 CXCR2 CYBB CYBRD1 CYP1B1 CYP2E1 CYP4F3 CYRIA CYSTM1 DAB1 DAPK1 DDIT3 DDX3Y DMXL2 DOCK4 DOCK5 DSC2 DUSP6 DUSP7 DYSF ECHDC3 EDN1 EEF1AKMT3 EFEMP1 EGR3 EHD2 EIF1AY ELOVL4 ELOVL7 EMP1 ENC1 ENPP1 EPAS1 EPB41L3 EPPK1 EREG ERRFI1 ETS2 F13A1 FAM110B FAM171A1 FBN2 FCAR FCER1G FCGR1A FCGR2A FCGR2C FCGR3B FCGRT FCN1 FFAR2 FGD4 FGFBP2 FGL2 FGR FKBP9 FN1 FOLR3 FOS FOSB FPR1 FPR2 FRMD3 FSTL1 FXYD6 G0S2 GAB2 GABARAPL1 GADD45A GADD45B GAS2L1 GASK1B GCA GJA1 GJA5 GJB6 GK GLT1D1 GNA15 GNG11 GPR84 GUCY1A1 GZMB GZMH HAL HAVCR2 HBEGF HCAR3 HCK HDGFL3 HECW2 HK3 HMCN1 HMOX1 HNMT HP HSPA6 HTRA1 ICAM1 IER3 IGFBP3 IGFBP7 IGIP IGSF6 IL13RA1 IL18 IL1B IL1R2 IL1RN IL23R IL33 INSR IRAK3 IRF6 ITGAX ITGB3 ITLN1 ITPRIP ITSN1 JAG1 JCAD JDP2 JUN KCNJ2 KCTD12 KDM5D KIF13A KLF10 KLF4 KRT23 LAYN LCN2 LDB2 LDLRAD3 LGALS2 LGALSL LHFPL6 LILRA1 LILRA2 LILRA3 LILRB2 LILRB3 LIMCH1 LIN7A LMO2 LPCAT2 LRG1 LRRK2 LTBP1 LTBP2 LTF LUM LY96 LYZ MAFB MAFF MAFG MANSC1 MBOAT2 MCEMP1 MECOM METRNL MGAM MGP MID1 MME MMP2 MMP9 MNDA MPEG1 MPP1 MS4A6A MS4A7 MT1E MYOF NAMPT NCF2 NFAM1 NFIB NFIL3 NFKBIA NFKBID NLRC4 NLRP3 NME8 NOCT NOG NR4A2 NR4A3 NRGN NTNG2 NUAK1 NUP98 OGN OLR1 OMD ORM1 OSCAR OSM P2RX1 P2RY13 PADI2 PADI4 PAQR8 PDE4B PDGFC PDGFD PDK4 PELI1 PELI2 PF4 PGD PHACTR1 PHC2 PILRA PLA1A PLA2G7 PLAU PLAUR PLBD1 PLIN2 PLOD2 PLSCR1 PLSCR4 PLXDC2 PMAIP1 PMCH POSTN PPBP PPIF PPP1R15A PRKAR2B PROK2 PROS1 PRSS35 PTAFR PTCH1 PTGIS PTGS2 PTPRG PTX3 PYGL QPCT RAB20 RAB32 RASGEF1B RASGRP4 RASSF4 RBM47 RBP7 REPS2 RGS1 RGS2 RHOB RHOBTB1 RIN2 RNASE1 RNASE2 RNF130 RNF144B RNF175 RNF182 RORC RPH3A RPL36A RPS4Y1 RSPH3 RTN1 RXRA S100A12 S100A8 S100A9 S100B S100P SC5D SCARF1 SCML1 SECTM1 SELP SERPINA1 SERPINB2 SGK1 SH3BP4 SHTN1 SIGLEC5 SIPA1L2 SIRPA SIRPB1 SKIL SLC11A1 SLC15A3 SLC22A4 SLC26A8 SLC31A2 SLC43A2 SLC49A4 SLC7A5 SLC7A7 SLPI SMKR1 SMPDL3A SOCS3 SORT1 SPARC SPARCL1 SPI1 SPON1 ST3GAL6 STEAP4 SULF1 SULF2 SYAP1 SYTL3 TAL1 TBC1D31 TFEC TGFBI THBD THBS1 TIMP2 TLR1 TLR2 TLR4 TLR8 TM4SF1 TM6SF1 TMCC3 TMEM144 TMEM176A TMEM176B TMTC1 TNF TNFAIP2 TNFAIP3 TNFAIP6 TNFRSF21 TP53INP2 TPBG TREM1 TREML4 TRIB1 TSPAN16 TUBB2A TULP2 TYROBP USP9Y UTY VCAM1 VCAN VNN1 VNN2 VWF WDFY3 WDR76 WLS YBX3 ZEB2 ZFP36 ZFY ZNF385A ZNF420 ZNF578 ZNF703

Column: Table_1.DOCX-0-Gene
Caption: of 279 SRGs were obtained from the CellAge database; all SRGs are listed in **Supplementary Table 1**  Senescence-related genes  Click here for additional data file
Genes (49): AAK1 ABI3 ACLY ADCK5 AGT AKR1B1 AKT1 ALOX15B AR ARPC1B ASF1A ASPH ATF7IP ATM AURKA AXL BAG3 BCL6 BHLHE40 BLK BLVRA BMI1 BRAF BRCA1 BRD7 BTG3 CAV1 CBX7 CBX8 CCND1 CDK1 CDK18 CDK2AP1 CDK4 CDK6 CDKN1A CDKN1B CDKN1C CDKN2A CDKN2AIP CDKN2B CEBPB CENPA CHEK1 CKB CPEB1 CSNK1A1 CTNNAL1 SELENOH

Column: Table_1.DOCX-0-CSNK2A
Caption: of 279 SRGs were obtained from the CellAge database; all SRGs are listed in **Supplementary Table 1**  Senescence-related genes  Click here for additional data file
Genes (49): CCN1 CXCL1 DDB2 DEK DGCR8 DHCR24 DHX9 DLX2 DPY30 DUSP16 DUSP3 E2F1 EHF ENDOG EPHA3 ERRFI1 ETS1 ETS2 EWSR1 EZH2 FASTK FBXO31 FOS FOXM1 FOXO3 FXR1 G6PD GAPDH GATA4 GKN1 GLB1 GNG11 GRK6 HDAC1 HDAC4 HEPACAM HIVEP1 HJURP HK3 HMGB1 HRAS HSPA5 HSPB2 ID1 ID4 IFNG IGFBP1 IGFBP3 IGFBP6

Column: Table_1.DOCX-0-IGFBP5
Caption: of 279 SRGs were obtained from the CellAge database; all SRGs are listed in **Supplementary Table 1**  Senescence-related genes  Click here for additional data file
Genes (46): CIP2A CXCL8 IL1A ING1 ING2 IRF3 IRF5 IRF7 ITGB4 ITPK1 ITPKB ITSN2 KCNJ12 KDM4A KDM5B KL KSR2 LATS1 LEO1 LGALS3 LIMA1 LIMK1 MAD2L1 MAGEA2 MAGOH MAP2K1 MAP2K2 MAP2K3 MAP2K6 MAP2K7 MAP3K6 MAP3K7 MAP4K1 MAPK12 MAPK14 MAPKAPK5 MAST1 MATK MCL1 MCRS1 MDH1 MECP2 MMP9 MOB3A MORC3 MXD4

Column: Table_1.DOCX-0-MVK
Caption: of 279 SRGs were obtained from the CellAge database; all SRGs are listed in **Supplementary Table 1**  Senescence-related genes  Click here for additional data file
Genes (47): CAVIN1 MYC MYLK NADK NANOG NDRG1 NEK1 NEK4 NEK6 NFE2L2 NINJ1 NOTCH3 NOX4 NR2E1 NTN4 NUAK1 OTX2 P3H1 PAK4 PATZ1 PBRM1 PCGF2 PDCD10 PDIK1L PDPK1 PDZD2 PEBP1 PEX19 PIAS4 PIM1 PKM PLA2R1 PML PMVK PNPT1 POT1 POU5F1 PPM1B PPM1D PRKCD PRKCH PRMT6 PROX1 PRPF19 PSMB5 PSMD14 PTTG1

Column: Table_1.DOCX-0-RAD21
Caption: of 279 SRGs were obtained from the CellAge database; all SRGs are listed in **Supplementary Table 1**  Senescence-related genes  Click here for additional data file
Genes (48): RAF1 RB1 RBP2 RBX1 RNASEL RPS6KA6 RSL1D1 RUNX1 RUVBL2 SENP1 SENP2 SENP7 SERPINE1 SFN SGK1 SIK1 SIN3B SIRT1 SIRT6 SIX1 SLC13A3 SLC16A7 SMARCA4 SMARCB1 SMG1 SMURF2 SNAI1 SOCS1 SOD1 SORBS2 SOX2 SOX5 SP1 SPIN1 SPOP SRC SREBF1 SRSF1 STAT5B STK32C STK40 SUPT5H SYK TACC3 TBX2 TERF2 TERT TFAP4

Column: Table_1.DOCX-0-TFDP1
Caption: of 279 SRGs were obtained from the CellAge database; all SRGs are listed in **Supplementary Table 1**  Senescence-related genes  Click here for additional data file
Genes (29): TGFB1I1 TLR3 TMSB4X TNFSF13 TNFSF15 TOP1 TP53 TP63 TPR TRIM28 TRPM8 TXN TXNIP TYK2 UBTD1 USP1 VEGFA VENTX WNT16 WNT2 WRN WT1 WWP1 XAF1 YAP1 YPEL3 ZFP36 ZMAT3 ZNF148

Column: fcvm-09-1057985.nxml--Gene_name
Caption: show the expression levels and correlations of the 14 DESRGs in the training set. **Table 1**  Fourteen differentially expressed senescence-related genes (all upregulated genes)GNG11CXCL1HK3ETS2ERRFI1NUAK1IGFBP3FOSSGK1BCL6CDKN1ACEBPBMMP9ZFP36
Genes (14): BCL6 CDKN1A CEBPB CXCL1 ERRFI1 ETS2 FOS GNG11 HK3 IGFBP3 MMP9 NUAK1 SGK1 ZFP36
